Paper: PMC11624195 (part 3 of 4)
Gene lists read by software from the paper's tables and supplementary files (Rummagene). Names were converted to human gene symbols, whatever the organism studied; row order is not kept.

Column: 44319_2024_282_MOESM4_ESM.xlsx-Commonly_Regulated_genes-Commonly_downregulated_genes
Genes (352): ARRB1, MINDY2, BIRC3, P4HA2, SBDS, DLG1, MMP1, EGFR, SLC7A5, HBEGF, NCEH1, SAT1, SLC26A2, CEMIP2, NUS1, PSMA6, URI1, PURA, PODXL, MICAL2, CDCA7L, CDKN1A, LRRC8E, SLC9A7, ADAM17, OSMR, DCP2, MANF, B4GALT6, MAP2K3, SAMD8, NFKBIA, CORO2A, SLC36A4, F2RL1, CDH11, SLC6A6, PPARA, MLPH, ACVR1, KTN1, ATP8B2, TGFA, MFSD1, PTPRE, PLAUR, ARHGAP31, PITPNB, KDM7A, ZCCHC24, EI24, VANGL1, SLC25A37, TAB2, GABRE, ACSL4, MED13, MALT1, CAPN2, CXCL1, TXNL4A, NOTCH2, HERPUD1, NAV1, PLPBP, BRAF, TRAM2, TOP2B, TOMM70, CEBPG, KIAA1549, CREBRF, PRNP, TINAGL1, MBOAT2, BCL10, RCN2, PLEKHG3, EPB41L1, TMEM154, ENDOD1, IL27RA, PI4K2A, SLC7A1, CDCP1, BHLHE40, IGF2R, PRELID3B, ZMIZ1, IDI1, CHRDL1, CXCL8, FMNL3, ROR1, MLEC, MTR, SVIL, LRRC58, GALNT10, UXS1, ITGA6, ZFHX3, IQGAP1, PLXNA2, LMAN1, UACA, UBE3A, PLAT, IRAK2, SGMS2, TRIM44, MYL12B, SH3PXD2A, TSC22D1, GFPT2, HMGA2, FRMD6, AHCYL1, PTP4A2, ITCH, EDIL3, SLC12A2, CALU, MAP1B, TGFBR1, NOL4L, RFX7, PTPN12, ACTG1, ITGA2, ZSWIM6, MAPK8, TNFAIP3, ABR, PANX1, ARIH1, SSR1, SEC24D, CMPK1, TXNDC12, UBTD2, DSE, ZC3H15, MUC5B, APBB2, PTGES, CREBL2, PIP4K2A, FUT8, MFAP3, ZC3H12C, IQSEC1, B3GNT5, FHL1, SLC38A1, LIF, PDIA6, ALDH2, EDEM1, FSTL1, IL13RA1, NMNAT2, ACSL5, TNFRSF10D, ANKRD46, TNRC6B, AAK1, CD47, SYNJ2, TMCC3, RAN, INHBA, ENC1, RBMS2, ELK4, HEG1, STAG2, ARL6IP5, ARSJ, TNFAIP2, CPNE2, EPS15, STAT5B, TNFRSF10B, TTL, IRF1, ANGPTL4, LMLN, CDC42BPA, USP12, SLFN5, CERK, DYSF, SH3GLB1, BMF, ITGAV, MAP4K4, IER3, LAMC2, PTEN, ZC3H12A, IQSEC2, QSER1, SH3D19, SURF4, ENAH, AFF1, USB1, MMP14, SP3, SERPINE2, CHD9, GALNT7, MED14, HRH1, MCFD2, WNT7B, MT1X, PPP3CA, BMP2K, ICAM1, MAPK6, EFCAB14, SLC25A24, ZCCHC14, RPS6KC1, ZMIZ2, CDS2, ZNF462, RBBP4, FYTTD1, CDK2AP1, CCBE1, RBPJ, EPN2, ACER3, FUBP3, KIRREL1, ADAR, ZBTB20, GRB10, VMP1, DDAH1, RFX3, DPY19L3, POU2F2, DNAJC16, BIRC6, NUFIP2, SLC20A1, PLOD2, SLC35F2, NFIB, SPTLC1, UBE2V2, LAPTM5, TMEM33, GTF3A, ARL5B, LIFR, IL1B, AGO3, GPR161, IDS, CLIP1, MAN2A1, FHOD3, PDCD6IP, TMED10, RAB6A, ABCC3, RSF1, PPP2R2C, CHST11, PSMD7, FOSL1, B4GALT1, PDIA4, DUSP6, HSP90B1, ITGB5, IFNGR2, ATP2B4, CYBRD1, SEC24C, BMP1, SPRY4, ADAM19, MT1E, AFAP1L1, TM9SF2, COQ10B, NFAT5, PTX3, CPT1A, FOXN2, KDELR3, AGO4, ATXN1, ITGB1, LDLR, ATP9A, MRC2, SLC39A14, SARAF, NUP58, VPS26C, GALNT1, KLHL5, MT2A, CD82, ASAH1, UBE2E2, AMPD3, SH3PXD2B, TACC2, ADCY7, GNAQ, SDC4, TMEM123, RAB31, EPHB2, TMEM39A, CKAP2L, PLAU, CCNYL1, ZNF532, STAMBPL1, JAK1, BNIP3L, CALM2, GTF2A1, TCP11L2, MYO10, CYB5R4, DOCK5, FAM114A1, SMURF2, PAK2, LNPEP, ANTXR1, SMARCA1, HSPA5, TAB3, AKIRIN1, MTRR, CLMN, LPGAT1, CSF3, RIN2, NRP2, ATP1B1

Column: 44319_2024_282_MOESM4_ESM.xlsx-Commonly_Regulated_genes-Commonly_upregulated_genes
Genes (191): NUDCD2, ZYX, STRN4, WDR3, FARSA, RNF44, SH3GL1, MED16, MRPS30, CTSC, APEX1, SNRPB, RPL13A, RAD54L2, RGMB, RPS9, THAP4, REXO1, FBL, GIGYF1, DUS1L, PPP1R16A, FOXK1, TOP3A, MAML1, RNF4, EPN1, DLC1, CDK4, BSG, PLAGL2, RRM1, SLC25A6, CCDC124, FURIN, RABGGTB, PMPCA, TRMT1, PSPC1, STK35, RPLP0, MTA1, RNF7, EVI5L, MYBBP1A, PPP1R12C, MLLT1, PREB, LONP1, CBX6, SNRPD1, ZWINT, RBSN, UQCRQ, LMNB1, PDCD11, ABL1, WBP2, FAU, SMARCB1, NCAPD3, NADK, PRPF4, POLDIP2, ABHD14B, SRF, DHX33, TIMM44, POLR1C, SPPL3, CENPB, ERCC2, MTHFD1, SLC39A1, GTF3C1, NAT10, PAK4, MRPL4, JPT1, YWHAH, TFDP2, ARID3A, CARM1, TERF2IP, RPS3, RRP1, CSNK1G2, PNPLA6, SMPD4, KLHL11, NOB1, ABCF2, CC2D1A, BTBD3, PLK1, AP1M1, PAWR, PCNA, NDUFS2, RTN4, GNA11, PCCB, GBA2, CSK, MAZ, ZZEF1, WDR1, MFHAS1, EIF4EBP2, MAP1S, RPS6, CD81, PRDM4, POLR2D, RBM42, KAT2A, GRK2, TRMT112, NDUFV1, PIK3R2, LETM1, VIM, ZNF282, PRMT5, SLC25A44, RPS12, NOP58, SLC35A4, SCAF1, ZNF558, RPS17, KLC2, AHCY, CLSTN1, CDCA5, PAXBP1, RPL18, TMUB1, RPS5, SYDE1, GTF3C5, TBL3, EZH1, TTYH3, FAM162A, IMPDH2, RHOG, MRPS2, DDX39A, ATG2A, SHCBP1, COPG2, INCENP, COL8A1, DAPK3, RPLP1, WRNIP1, SMARCA4, LPCAT1, IRS2, FLOT1, PTOV1, RALGAPA1, VPS33A, FEN1, CPSF1, NR2F2, DHX30, THOP1, EIF3B, ADM, STK40, RPL36, CFAP298, LDOC1, RNPEPL1, NPRL3, DOT1L, NFIC, TNRC18, LSM14B, CLUH, MCM3, ESPL1, LATS2, ZDHHC8, RRM2, HNRNPA1, DCAF16, ZNF317, MDN1

Column: 44319_2024_282_MOESM5_ESM.xlsx-Destabilized_genes-Genes_with_destabilized_transcript_Half_time_ratio_0_8
Genes (1949): TJP1, TNFSF13, CNTNAP3, FUZ, NPIPB3, SEPTIN10, C11orf24, PSMG4, NBEAL2, ZBTB34, GLUL, LETM2, KLHDC10, DDX19B, ZNF776, RSKR, UBC, SLC9A1, LRP6, TXN2, PAFAH1B3, IGF2R, B4GALT7, MED14, TENT5A, TMEM143, TFRC, SEL1L3, LIMK2, SYVN1, TFDP1, ORAI1, JAGN1, PLEKHA3, USF2, ITGA3, GSTO2, DGKQ, DBF4B, ZNF607, ATOSB, MINK1, RBCK1, ARIH1, KMT2D, MRPS21, MDN1, SCLY, NPIPB4, LDHD, SLC2A8, CYB5R3, PRDM2, KMT2E, APC, ADCY6, SPHK1, PDE10A, TENT5B, ZSWIM8, TRIM52, H4C8, TBX1, NACC2, RCC2, LNP1, RPL28, RAB11B, RORA, RSPH3, POFUT1, GNPTG, RAB4A, EHMT2, CENPM, VPS50, APBA1, C19orf47, PLXND1, C1orf116, ECHDC2, ENKD1, FAM114A1, GYG2, FIGN, SOCS4, GLIPR1, MPV17, PDCD6, DPH1, TOP3B, CAND1, CCDC124, ARIH2, LTBP1, KLHL18, SLC4A4, DUSP18, ADGRD1, FASN, MAMDC2, TNFRSF19, TBCE, ZFHX4, ARHGEF10, PPP2CA, ITPR2, WDR1, KLHL4, GIPC1, NBPF15, LAT, ZNF180, PLEKHM2, EMC4, GNB1, P3H4, FBXW8, MINDY1, POLR2L, SCMH1, RPGRIP1, CNOT1, REXO5, VLDLR, ZNF26, NRROS, CMBL, ADORA2A, NCAPG2, TNFRSF10A, DENND3, OPN3, SLC45A4, TTC21A, RAB37, TOP6BL, MTMR3, LPAR2, SDHAF4, KDM4C, OAS1, SLC22A3, PPFIA3, CAMTA2, MICALL1, ZNF354B, FEZF1, RGS4, KIFC3, HS2ST1, LMBR1L, ZNF169, ADM2, BARD1, POLR3E, RAI1, SPIN1, ACTG1, HACL1, TANGO6, HINFP, FIBCD1, NMU, UCK2, POMGNT2, ARHGAP4, POLRMT, C4orf33, PPP2CB, RTN1, ARMC8, TMEM9, CADPS2, BICRAL, CPT1B, TRIM5, WDCP, KLHL17, CRIM1, SELENOO, FDX2, ZNF106, TRUB2, RTL6, GRK2, ZNF407, CLCN6, ZNF316, OAS3, IDUA, VPS53, ZNF112, MYCT1, OPA3, EMC1, MATCAP1, ROGDI, ALPP, SIRT7, MREG, PLXNB1, RAB33B, ATP6AP2, PTPRG, SCARB1, UBA6, TPCN1, TBL1XR1, LZTR1, COQ2, EFCAB13, TUBB4B, BIRC6, BAZ2B, MRPL43, MMAA, ANK2, HLA-DMA, AMDHD1, KDM1B, TM7SF2, CLOCK, ACTN1, FAM149A, GOSR2, STARD9, SYT17, MED12, KHDRBS3, TOM1, HSBP1, USP19, SESN1, SLC30A5, BPTF, ATP8A1, PCGF2, NEK6, B3GNT9, UGGT2, TMEM229B, ADCY7, PXDN, CACNA2D4, APP, INSIG1, AHRR, INO80, USP46, UQCRC2, TBC1D20, RAVER1, DNM1, ATF1, B3GNT8, IAH1, TNFRSF1B, EEF1AKMT3, YPEL2, FEM1B, KIAA2013, RIC1, PEAR1, SETD6, LNX1, INHBB, ZNF28, MYORG, TANGO2, ELMO3, COMT, LOX, ZFX, ORMDL2, DBNL, MMP24, ATXN1L, RACK1, PSKH1, QRICH2, ZNF296, SLC19A3, XPR1, RPA1, NSMAF, AURKC, RELCH, NACC1, OTUD3, SPG11, SDHAF2, FZD8, SAR1A, GABBR1, RPS6KA6, CHIC1, FAM151B, MGAT4A, ZNF800, UBB, TENT4A, CLINT1, SUN3, ZBTB17, SCPEP1, BCR, CYP27B1, MYH10, RPTOR, ZNF513, TIMM10B, MAT2A, TBC1D9B, UXS1, UBXN11, PDGFA, UCKL1, TRAF6, POLR2A, S100A2, FGF13, UNC13D, LAMP2, COG5, SPOP, ZNF341, MALL, QKI, LOC102724023, ASB3, ADIPOR1, KAT6A, IQCE, MKI67, ANKRD24, MAPRE2, ZNF280D, LAMB2, TAOK2, THG1L, CMC4, PTBP1, PALLD, CTSD, BEX2, PRICKLE1, PABIR2, TAOK1, PGBD4, RNF213, MEIG1, RFPL4AL1, OGDHL, IGSF1, ITGAV, RNF31, EIF2S3, MAEA, IL2RB, TRIM28, FGFR1, ERGIC1, IL4I1, CCDC18, SREBF1, FAM13B, ULBP2, RAB3A, RUSF1, PRMT1, DAGLB, NCOR2, ZIC2, PAG1, CTBP2, SNRPD1, SLC35D4, IDH3G, RTEL1, EIPR1, SBSN, FGFR4, AP1M2, PICALM, SLC43A2, PDPK1, MED12L, ZNF2, GPAM, RAB43, SLC4A7, MRPS18C, ARRDC3, GPRASP1, C19orf44, LPAR5, HMGCR, PPIC, KMT2A, MYH9, COPS7A, BRSK2, CHST12, DAGLA, SEC23B, MEGF8, PRPF39, DNAAF5, ELMO2, SMYD4, GBA1, NMRAL1, BTBD3, MTO1, SH3RF1, WNT5A, RAB26, UXT, ASCC2, FXYD5, NAGPA, PTCD1, STAT5A, PMF1-BGLAP, PLOD3, TECR, EIF3K, PDK2, ZNF235, RASSF8, SNX19, KIAA0930, ATP10A, OGDH, MCOLN1, ADD3, PHLDB1, KPNA4, H3-3B, COL4A2, ARL6IP1, RIMS3, SZT2, PDP1, DCAF15, L1CAM, METTL1, SIPA1L3, AACS, PPIL2, PCSK5, NUTF2, CDK2, SLC38A4, LTB4R2, TOR2A, SCFD2, VPS37A, CDK16, QPCTL, SLC12A5, C2CD2L, KIRREL3, HK2, MAPK9, FAM81A, CD68, ITPRID2, AP2A2, LAMA5, CASD1, ENG, FILIP1L, NARS1, PIK3R1, WNK4, GORASP2, KIF27, GAS6, ANKRD23, UBASH3B, SYNGR3, NCKIPSD, PGS1, CFAP46, CYGB, TMEM150A, UBE2O, CIT, LY6G5B, INTS9, ZNF529, MOB3B, RGS2, KCNQ3, GPT2, GSR, GEMIN8, FURIN, KIAA1328, FBXL14, SEC24D, AP2M1, SLC35E1, RAB17, GALNT14, IRGQ, SMAD6, DNHD1, ATPAF2, SATB1, CYRIA, RIMS1, SEC23IP, PPME1, INPP4A, SHANK2, INTS11, C2CD3, P2RX4, DHX58, MYO10, FBXO9, MYL9, TGFA, TSLIG3A, EEF1D, SLC25A42, ARSJ, TTF2, DAW1, PIGT, ZNF814, FBXO38, TOLLIP, SDCBP2, ARMC6, GPC1, ECPAS, TBX15, TMEM258, MLH3, SLC6A8, SP2, SLC9A8, RNF34, KRT34, LRIG1, ZSCAN5A, LIF, NCOA7, CLDN4, ZNF236, CLCN2, SLC36A1, IL12A, KLHL8, MKRN1, C4A, HELZ2, HYAL2, RNF187, SYNGR1, SLC26A6, TBC1D8, PMP22, MICAL3, DENND1B, MYO5A, DICER1, ZSCAN16, MAPK8IP3, NPIPB5, TLE2, NCAPD3, IFT52, GCLM, LGMN, CNPY2, FBXW5, ZNF605, GPNMB, IFITM3, CORO1A, SELENOM, IKZF2, PPP6R3, PNP, CHST11, MAP1S, RPGRIP1L, EFHD1, RELL2, NPIPB11, CA2, STARD3, ALG1, CATSPER2, NDUFA9, ZFYVE26, IDH3A, SPRTN, HSPA1A, TMEM39A, SUSD6, HLA-DRA, FAM219A, TONSL, SBNO2, LRIG3, PGPEP1, FCRLB, RFX3, RNF10, FLNC, TNS3, ADRB1, KCND1, ZNF488, VNN2, LPIN3, SUPT3H, SFXN1, ARFGEF1, GOLGA3, LXN, PSMD4, TMEM106C, AKAP1, NHEJ1, SLC25A44, OGFOD3, HIPK2, CEP170, AGO2, FSCN1, SRR, ROBO1, EPHB2, ADAM19, NUP188, SPEF1, SCYL1, DCUN1D2, SLC6A6, URB2, SNRPF, ZNF611, R3HDM2, ADSL, PLA2G4A, USP35, ASH1L, ZNF551, DNLZ, GCNA, FANCD2, MAN2A2, CARM1, GRK3, TBCB, ZDHHC18, OASL, GNAS, ACOT11, IFT122, ARHGAP44, SIPA1, SPRED2, G6PD, SLC27A5, TRAF7, KMT2C, RNF227, FKBP15, BLOC1S5, PTPRF, MAPK1, SHLD1, ARHGAP40, FLVCR1, SCUBE3, SMARCA4, TRMT61B, NPAS2, TP73, KIF18B, PQBP1, PCDHGC3, ABHD2, SMCHD1, NBL1, GBA2, PLEC, COMMD9, FCF1, ENTPD5, ATP6V1A, GSN, SEC14L2, KCTD21, BMPR2, ZNF445, PIP4P2, ATAD3B, TMC4, CCDC88B, EXTL3, GPX4, EDC3, P4HA2, BMP1, SPSB1, PDK1, PRKCH, KAZN, ADAMTS6, NAV1, MYO19, UQCR10, DNER, ICAM5, ATG2B, C10orf88, LRRC8E, SMIM14, DENND1A, ZNF777, GSDME, ABL2, MTMR4, PTPRE, TPST2, HFE, MAPK3, RASSF1, ANAPC2, PCYT1A, NAV2, TUBA1A, PCBP4, PARD6G, NPC2, APH1B, AGO1, CUBN, CIAO2B, GSKIP, MTG1, DPP9, RNF121, DYNC1H1, ZEB1, CANX, DHDDS, HSD17B14, AKAP9, CLPTM1L, NR2F1, ANGPTL4, TXNL4A, TMED9, PACSIN2, LRBA, C2orf92, DPH2, ERGIC3, ANKRD17, CASK, LRRC37B, TECPR2, BRD3, H2AC6, ZNF398, DGCR2, SGK3, TSSC4, CHD8, NPC1, SAR1B, EP300, POFUT3, NOS1AP, CARHSP1, THRB, NPHP1, EMC8, KITLG, DTNB, ODAD1, NOTCH2, INTU, PMEPA1, ERMARD, SOCS7, CALM3, ZFP41, TRIM56, DST, JHY, LCMT2, DENND4C, SRCAP, GCN1, BLVRB, ACTR3, CCDC9B, ACTN4, FHL2, ZNF846, METRNL, COL4A1, CERS1, NFRKB, TGM2, NOMO2, NF2, SPCS3, ANAPC15, FGFBP1, PRKDC, HOMER2, RABEPK, ZNF713, IFT27, TRAPPC12, PITPNM2, GFPT2, HAGH, WDR59, SART3, SDHA, DENND5A, PRDM5, SMG1, CFAP20, GLB1L, RNF138, MFSD2A, PPFIA4, SERPINH1, GIN1, TMEM248, EPS8, SCAF4, URI1, POLR2G, PPIF, MGAT4B, EPB41L2, TMEM222, CEP83, ENTPD7, POLR3K, NOB1, OLFML3, UBXN7, PEPD, MYNN, MFAP3L, CLASRP, APPL2, PLBD2, ETHE1, TNC, TPK1, PTMA, ENTR1, FAM222B, CDKL1, GSTM3, PRKCSH, ALDH1A3, TCF3, IKBKB, NUP214, NSMF, HOMER1, LANCL2, GALT, IMP4, ACLY, LRRK1, ZNF433, STAT6, PUM1, CPLX1, ESRP1, FAM43A, ABHD10, MAU2, ZNF682, CAPNS1, CREBBP, ARHGEF17, ADAMTSL5, JAG2, ZCCHC10, ICAM3, POU2F3, RHPN2, IRAK1BP1, MST1, MID1, PAK2, HRAS, KCNJ14, ATM, TSPAN4, ACVR1, MAP6, ASPNAT, LIPG, SLC22A5, EPAS1, ZBTB40, IL11RA, CRBN, UNKL, ZNF213, EHMT1, GSTM1, ZNF16, DNAJC16, TIAM2, PLA2G12A, LRP10, RPL38, ZNF827, ATP5F1E, RHOG, EDEM3, EIF4G2, ELL, ADAMTS16, ZC2HC1A, LMBRD2, TMEM259, ADCK1, GNA12, CCNJL, ZNF575, PARP6, ANKS3, UBA1, SLC27A3, DCAF1, ZMAT3, C1RL, CFP, AMFR, MFAP3, SLC2A1, ZNF778, TAF8, SS18L1, PPP2R1A, ADGRA3, SPIN4, NBPF12, DTNA, LNX2, NT5DC2, CRYL1, PSEN2, ZNF749, ZNF335, GMEB1, NAPA, RER1, WNT2B, INPP5A, MIER3, RBM4, OSTM1, FAM20C, HYAL3, TET3, STS, DHX30, VAT1, NDFIP2, EMP2, RECK, ASIC1, GPN2, VWA8, CCND1, SELENOH, PACC1, MORN1, SRSF1, ELOVL6, TAF5L, MARCHF8, POLR3D, WDR91, ZNF34, PPFIBP2, PARVA, XPO6, ZFAT, KRT10, PLA2G4C, PNPLA2, SIDT2, GGA3, TANC2, CX3CL1, ZCCHC2, GTF2A1, DCAKD, WDR37, ST3GAL1, CCDC102B, SNAP91, ARHGEF6, CTSV, FAHD1, KIF23, GK, SLC9A7, UBE2Q1, GPR157, LRRC34, EIF5, POLR3C, MCTP2, TRABD, CYP1A2, HGSNAT, MTMR9, DYNLRB1, SNX27, CLCN4, SCARA3, SPRED1, ARHGAP21, DYRK2, PLCD3, CLUH, ZNF234, CDH3, HSPB1, HEATR5A, TRIM7, CALR, ZNF276, AOC2, SORBS3, LAMP1, RASAL2, MATCAP2, CD59, TMBIM4, PTGS2, KSR1, MDH2, CA12, LRRC46, RAB11FIP3, CBLB, DOLK, NGF, FMN1, PXMP2, AMIGO1, USP43, RSBN1, MED24, LTBP4, TM7SF3, ZCCHC14, KRT14, ZNF177, TBC1D16, PPP1R13L, XPO7, GPR75, PMEL, NPRL3, FAM110B, GCSH, SLC29A4, PIK3R2, ZNF503, HIVEP1, SFSWAP, BCDIN3D, FAT1, PI4KA, PTPN14, ANKFY1, MTOR, CLSTN3, KCNN3, NAA60, SLC39A4, GPAT4, PTPN21, PTK2B, ATP8B1, SGMS2, AGBL3, PTDSS2, AP3M2, ZBED4, ZNF761, COL12A1, SH3BP4, UHRF1, TAF1, SHLD3, DZIP1, ARHGAP24, FGB, IFI27L1, PRSS51, SIAE, TTC17, MTCL2, HM13, OSGIN2, LRTOMT, ZSWIM6, ADAM10, ZNF136, BICC1, HJURP, TUBGCP5, HSPA14, WDR47, MCRIP1, NF1, CCDC92, SIK3, SERPINB2, PRKAR1B, SLC10A7, MFSD12, RNF41, DCTN5, NFKBIZ, ZNF66, KLF6, NOTCH1, DPP8, FBXO24, NREP, KANK2, MCM5, TUBGCP6, TIMM13, ZNF699, TGFB1, SLC25A16, H2BC17, C11orf58, IARS1, KRABD1, SETD1A, TCAP, MYT1, STK32C, IL18BP, CD151, PIK3CD, NUP62, ABCC1, MATR3, HSF2, NEK1, PDLIM4, PDXK, GNPTAB, SIPA1L2, CRISPLD2, TMEM40, ATP6V0E1, B3GNT4, NGEF, CACNB1, GPR153, ZNF292, BLTP2, MYCBP2, TIA1, TULP4, COL7A1, CPSF1, SDF2L1, AFF1, EVC, CYSTM1, PDZK1IP1, LRIG2, CDH13, ADAMTS1, COMMD6, RSF1, SYNPO, MICAL1, QTRT1, GRIK4, CTSK, ZNF487, ANKLE2, FICD, PLA2G6, TMTC2, EXOSC7, PON3, MYH3, SRPRA, POMT2, JPH2, RPS6KA4, CIITA, SERAC1, POP4, IPO8, RBM11, ZNF230, P4HB, EFNA1, TCF7, SS18, DDX39A, MFGE8, ZNF687, ASIC3, GPR161, SERINC3, NAGK, FGF5, DHX38, SNX22, SPICE1, NADK, GJB3, PLOD1, BMP8B, ZNF76, TRRAP, KIAA1217, NAAA, PRKD3, SNRNP200, NUP210, LOXL2, TNPO2, KLHL24, BRPF1, LIG3, ZHX2, SLC60A2, SERINC2, MUC15, STIM2, RNF2, ITGBL1, LATS1, BCOR, CPEB4, CCNL1, ZNF33B, INVS, KGD4, PGM3, CHN2, PHB1, ADGRL1, RGS5, SNRPD3, BBS4, ZNF585B, SAP130, HSF1, CORO7, NBPF14, PABPC1, SAMD15, TOMM40, DHCR24, NLN, CKS2, NPLOC4, PPP1R3F, GRN, NDOR1, RBM4B, TAX1BP3, CSAD, OSCP1, ATXN2, ZNF577, MED23, M6PR, ZC3H14, ZBTB38, SETD9, ZNF17, SRSF7, MAZ, DDX41, PACS1, YIPF2, PTPN13, ITGB5, TSG101, KCTD5, YTHDC2, BRCA2, ZNF653, TFB1M, ZDHHC2, CDK5R1, SYS1, DNAJC27, REV3L, CASTOR2, PLB1, CTNNB1, ARAF, ANKRD50, CD9, IL17RD, TOX, APBB2, NPTN, TRAF4, SECISBP2L, TRMT1L, TUBB3, ZBTB39, ZSWIM1, ALPL, COPS6, DMTN, RPAP1, AREL1, ENPP2, GPRC5A, TRIM35, NUCB1, MEIS1, DHPS, NECTIN1, BACE1, GNB2, ZBTB47, LSR, DFFB, TUBB2A, FAM234A, PYROXD2, UQCC6, PSMD9, TLCD2, ATAD2B, DMAC2L, CPNE4, TMEM204, H6PD, TNNC1, TCN1, DNAJB4, PRDM10, PET100, CHST3, PTMS, SLIT2, MIF, ZNF746, PPP2R2C, SHMT2, UBXN8, GRK6, RPL27, PRICKLE3, ATP13A3, DYRK1A, ZNF430, CBARP, CAD, GLI3, CNTNAP1, SORBS1, UBAP2, CBLL1, EHD1, CHCHD10, BAZ2A, CEP85L, TMEM39B, COMMD3-BMI1, KCNH1, CAV1, SLC39A6, B9D2, MED19, FBXL13, ADNP2, ASAH1, ENDOG, EIF4E, PAX9, PHYKPL, TMEM140, ARSA, RHOC, MATN3, WDR45, LPCAT2, ACOT7, RDH13, JAG1, CD164, TSHZ1, TLCD5, SIRT6, NFYC, RBM27, BBIP1, TMC5, TLE6, GABBR2, REEP2, ATXN7, CHM, FSTL1, AKT1, TSPAN6, ANOS1, SEC13, PROSER3, TNRC6A, TSC2, TUBB6, KDM5C, ABI3, ZNF568, SLC1A5, C1orf198, EPHA3, FAM9B, DYRK4, SPPL2B, TRMT1, GATA2, FAAP100, GRB14, IFNGR1, CD81, PPP1R13B, ZNF618, SUSD2, TTLL3, PRPS2, ZFHX3, PTGES3L-AARSD1, NCOA2, TYMS, TMEM81, RAET1G, SLC25A5, GNB1L, SACK1D, DZIP1L, KCTD10, ARHGDIA, SLC12A4, CSNK1D, SNRPA, SNTB1, ADGRL2, EFNB2, ARSL, MLYCD, CSPG4, NDST2, PIEZO1, EMP1, AKNA, PDGFRB, ASB7, MYO9A, TRAP1, RBFOX2, FLNB, ACCS, SYNE2, KIF1C, PRNP, GARRE1, BTN2A1, ACAD11, PIK3AP1, SOX13, EML1, NFE2L1, RALGDS, FBXO10, GAB1, ZCCHC24, NME1-NME2, NUDCD3, HERC1, IQGAP3, ZNF143, ZSCAN22, WDR41, CEP128, EBI3, MAST1, CERS5, RNASEH2A, ZNF518A, SLC4A5, RUNDC3B, ADH5, RBM12, TAF4, EEPD1, ZNF470, MRPS11, DPCD, MYZAP, FBXO15, ARID1A, SNX8, RGS12, DOT1L, GGA1, DCPS, MEX3C, CCDC32, MYL6, CLMN, KCNAB3, ZNF862, SRP14, GPI, MTMR1, EIF3I, TEX14, APPBP2, TNIP2, RC3H1, EIF2B2, NFIC, ZNF614, PRELID3A, EPG5, TSPYL2, VASH1, SLC11A2, ABHD11, TPST1, PLXNA1, CCDC61, SLC4A2, ELOVL1, SRPX2, MEIS2, POLD2, PIERCE1, ASTE1, GABARAPL2, TTBK2, RBMS1, KAT5, NFYA, PHKA2, ATG4B, DGKA, TMEM138, ARF3, KEAP1, HERPUD1, TRMT61A, P4HTM, SPIDR, PCBP2, ATP2B4, GDPD5, ARPC4-TTLL3, SLC67A1, PCNT, ZSCAN32, TMEM91, ZNF784, EVL, USP22, SPATA33, NEO1, MFHAS1, CERT1, PGAP6, FAM78B, SLC7A6OS, CENPX, STIM1, LPAR1, FGF11, PLCXD2, MCC, CDC37, PIF1, PLCG1, GPATCH2L, MRPL17, ABLIM1, COL18A1, SESTD1, LAMC1, TLCD4-RWDD3, BBS1, POLR3A, IVD, WFS1, GNAL, AK9, PKD2, MCM2, ERCC6, NHLRC4, NDUFB10, WDR43, FCMR, TGFBRAP1, ELOC, GSTM2, NICN1, TTC33, TEC, VN1R1, FBXO31, OBSCN, MRPS24, FANCB, MINDY3, NOMO3, GUCY1B1, MZF1, AKR1C2, CDH4, SLC12A7, FLNA, HUWE1, ZNF85, ZKSCAN1, RAP2A, USP10, NSMCE1, ANAPC11, ATL1, LGALS1, STARD13, AKR1E2, STX2, CTBP1, ELL3, AKAP10, FKBP9, HEG1, MFAP2, WDR62, CSK, CD163L1, DARS1, RTL8C, LYRM9, ECM1, USP30, MSX2, NUPR1, EXT1, NT5C2, TM9SF4, RBPMS, MOCS1, PPP1R3E, ABCF2, VWA1, ERC2, TRIP12, DVL3, KPTN, ZNF442, TMEM120A, IFT80, SCNN1A, PRRT3, GABPB2, MORC3, FBP1, E2F2, ADAMTS17, SFT2D2, PTPRS, SCNN1D, TCN2, CPSF6, POLH, PPP1CB, LIN7B, ZNF142, PRAG1, CPE, SNTB2, FLII, PRR14L, LNPK, LRP8, RANBP10, ADCY3, OTUD5, CNOT2, CACTIN, PPP1R3B, WDR7, SUMO2, RECQL4, NAT9, RUVBL2, CDH11, LBH, MAPKBP1, ABLIM2, REXO1, POLR1A, PEAK1, IKZF4, PAQR6, ZBTB26, MLLT6, CTNNBIP1, PCDH7, PLAC1, F12, ATRN, TAF6L, TRAPPC2B, ARHGAP23, RBM5, ARL14EP, MTM1, ETFB, FPGS, ACP7, GJA1, HAS2, TRPS1, VAMP1, GPC6, PLAT, TLCD3A, ZBTB46, STRN4, ACTB, NTN4, NRF1, FAM193A, ZMYND10, SEMA3A, PDCD6IP, ALG12, GTF2IRD1, EML6, SF3A1, ZBTB45, POLR2J3, GPRC5B, RAD52, TBX19, GMPPB, ITPR3, CFAP44, B4GALT6, SLC16A9, MAN2B2, FBXW7, RTL10, TLN1, CFAP119, AFDN, FAABTP, UPF1, WDR33, CXXC1, WDR77, MCRS1, PDLIM3, ANKDD1A, DAPK1, DDHD2, RPL17, TPM3, EIF4E3, EXOC3, ATF5, CORO1C, EEIG1, QSOX2, HMSD, KLHL11, ABCA3, PLP2, CTSA, TRIO, KHDC4, ABCB6, NSD2, CYFIP2, ORAI2, SMPD2, IFFO2, VCP, ATP7B, KLF13, TNK2, CLDND1, MTERF4, TIGD6, TMEM117, PLXNB2, TVP23C-CDRT4, MICAL2, DNAH2, FMO4, SLC25A37, ADAM8, APCDD1L, CYTH3, SEMA6B, AURKB, STK35, GYPC, ZNF583, TMEM231, DHFR2, RPS21, BMERB1, AIP, KLHL29, TRIM32, SLC23A2, ACAD10, STON2, GGT7, ZNF841, DZANK1, SNAI2, CABLES2, NLRP3, ATP2A2, LMF1, GANC, CYB5D2, S100A14, HINT1, SNX33, SELENOT, P2RY11, DMTF1, MVP, SPECC1, IMPDH1, FHL1, FAM227B, ITCH, TMEM123, WTIP, RIC3, ITPRIP, LYPD1, GPR68, HAS3, HYCC1, CHERP, ITGB1, ZNF587, RFX2, MERTK, CLU, LIMK1, PGAP2, ZNF100, CLDN12, FAM120A, MYO9B, XYLB, FBXL8, GRAMD1C, DAG1, ZNF543, PRSS16, COL6A1, FAT4, PKNOX1, TSC1, KIAA0586, SUV39H1, SPATA24, GNAI2, QTRT2, TMEM216, SLC23A3, KIRREL1, CDC42BPB, ZNF12, ZNF675, HOXD3, PSTPIP2, CIAO3, CALCOCO1, IL16, SLC5A6, KRT33B, POU2F1, KLHL26, DDX51, SNAI1, DISP1, EP400, ADSS1, MR1, CLPP, CD44, PID1, TRIM16, XXYLT1, ABHD14A, ZNF609, GUCD1, MTMR8, PEX3, VAMP8, PHC1, CCNB1, MMP11, MNT, IGF1R, KCNC4, PFN1, CSNK1G2, DGCR8

Column: 44319_2024_282_MOESM5_ESM.xlsx-Destabilized_and_downregulated-Downregulated_DEGs_with_destabilized_transcripts
Genes (93): ITGB5, B4GALT6, DNAJC16, HERPUD1, PPP2R2C, CHST11, ST3GAL1, SATB1, NEO1, HEG1, CDH11, SGMS2, LRRC8E, SMIM14, EDEM3, LTBP1, ITGAV, NAV1, GTF2A1, ITGB1, LAMC1, ZCCHC14, ZSWIM6, UXS1, SLC9A7, GFPT2, VLDLR, URI1, ZFHX3, TGFA, RORA, RASSF8, GPR161, SLC25A37, FSTL1, TMEM123, MED14, AFF1, TXNL4A, SFT2D2, BICC1, MYO10, LIF, ITCH, FAM114A1, SEC24D, IGF2R, SYT17, MFAP3, ANGPTL4, ACTG1, PTGS2, SLC6A6, ASAH1, ZEB1, PDCD6IP, CLMN, SH3RF1, PTPRE, PPP1CB, ADAM19, BIRC6, PLAT, NOTCH2, ADCY7, CANX, ATP2B4, ARIH1, BPTF, MAPRE2, TMEM39A, BLOC1S5, ACVR1, JAG1, RSF1, L1CAM, RFX3, P4HA2, PAK2, MICAL2, KIRREL1, BMPR2, ZCCHC24, TGM2, BMP1, PI4KA, EMP2, EPHB2, APBB2, ARSJ, PRNP, FHL1, APCDD1L

Column: 44319_2024_282_MOESM5_ESM.xlsx-Stabilized_and_upregulated-Upregulated_DEGs_with_stabilized_transcripts
Genes (126): TYK2, ZNF317, KLC2, RRM2, RPS6, PNPLA6, PABPN1, ZNF282, WEE1, MOGS, NAT10, GPAT2, TIMM50, LDOC1, RPL36, RPS28, IRS1, CCNL2, TOR4A, RRM1, POM121C, APEX1, RPL18, SNAPC1, SPPL3, ARHGEF18, CENPB, TMEM158, LSM14B, COL8A1, SH3GL1, HACL2, ARL4C, F8A1, CABIN1, NDUFV1, CEBPD, ACBD6, PDCD11, MIDN, FEN1, CANT1, PPP1R12C, RNPEPL1, RPS17, IMP3, PAK4, SMAP2, EIF4A3, CIRBP, TACC3, SFN, SAMD1, RBM15B, WDR6, DDX11, RPL13A, NOG, SCRIB, IMPDH2, CBX6, RPS15, RRP1, TXNIP, SMARCD2, CDK4, GOLGA8B, GMNN, MPST, RPS3, MRPS30, TCOF1, FBL, FASTKD4, RPS9, IRS2, NDUFS2, FOXRED1, KIFC1, FRAS1, TACSTD2, ZWINT, RPLP0, RPL3, JPT1, CCND3, SNRPB, CDCA5, ZNF395, PIM3, MRPL12, VPS4A, DHFR, RBM42, TFDP2, NOP56, SMPD4, NUDT16, EIF3B, LPCAT1, PREB, TMUB1, UBE2C, ZNF598, RABGGTB, FOXK1, FAM162A, CC2D1A, SOX12, ERCC2, CFAP298, RTN4, UQCRQ, GPAA1, HNRNPA1, DDT, EBNA1BP2, DDX54, DAPK3, POLD1, PAWR, HNRNPA0, ATP5MC1, GIGYF1, KAT2A, TERF2IP
